Paper: PMC5462936
Source: Rummagene, which extracts columns of genes from supplementary tables. Genes are given as human symbols even where the study used another organism, and not in the table's order.

Column: Table1.XLSX-BRCA-Unnamed_0
Caption: dN/dS values were found for malignant melanoma (median 0.54, Figures 1A,B, Table 1, Table **S1**)  dN/dS ratios in 6 cancer types. The simple, 6-class corrected and 96-class corrected dN/dS metric was calculated for each gene that harbored at least 10 mutations. P-values are calculated using a one-tailed binomial test. Q-values are calculated using the Benjamini–Hochberg method. Cancer types are indicated by the tab names  Click here for additional data file
Genes (1271): PRB2, BRCA1, GREB1L, CYFIP2, TLN2, MYH14, KIDINS220, MYH6, PCSK5, ALS2, CNTNAP2, COL6A3, FGFR2, MYO5A, EP300, UBC, PLCG2, ASXL3, PEX1, MAPKBP1, SATB1, TSHZ3, UNC5D, CPED1, IGF2R, CEP250, TEX15, COL11A1, SETBP1, TRAK2, KIAA1217, FAM186A, SETD2, ELP1, ZNF587, PCDHGB6, NLRP7, YLPM1, ADCY5, PLEKHG1, CASP8, LRRTM1, DSE, DMXL1, PCDHA2, CHD3, MED13L, F5, SF3B1, PKD1L1, NSD1, MAGI1, CACNA2D3, L3MBTL1, LAMA2, VCAN, FN1, PLXNA4, FSIP2, PER1, SCN8A, CNGB1, CTCF, PCDHGB4, ARHGEF7, TTC21A, ARFGEF2, HIP1, DCC, SPTBN1, MYH10, SIPA1L3, CARMIL1, PALM2AKAP2, UMODL1, ABCC1, SIPA1L1, FBN2, SUCO, SHPRH, ABCC8, KDM4A, DHX57, TACC2, DCHS2, DOCK5, TLN1, DUOX1, DDR2, AMOTL1, A2ML1, ANO4, CENPF, SPEG, TNRC6B, KIF1B, MEP1A, ZNF407, FAM184A, ZC3H7A, GANAB, MYO9B, ROS1, MYOF, ANKRD30A, ADCY10, UGGT2, FREM3, ADAMTS20, KCNQ5, SACK1B, FRYL, MPDZ, CACNA1E, PDE4B, BIRC6, FBLN2, CCDC88A, SSC5D, NTRK2, MYO15A, ZBED4, MACO1, SLC4A11, MED12L, SETX, ANGPT4, AEBP1, COL4A4, PCNX3, RYR2, ATP10B, ANK2, ZNF540, NF1, MTOR, ZNF658, GON4L, EPHA6, ATP2A1, FRMPD2, STAB2, COL5A1, USP32, UBN2, MAP3K4, ABCA6, SYNE1, AAK1, PASK, ERCC6, TMC2, TRPV2, CSMD1, WDR7, RP1, HYDIN, MYO5B, ADGB, MYO18A, PTPRC, PDZD2, DOP1A, MTCL2, AFF1, SGIP1, ABCA13, AKAP12, DENND1B, GFPT2, ESPL1, WLS, FMN2, BAZ1A, RAB3GAP2, ALK, ABCB1, GTF3C1, RGS22, CADM2, PCDHA12, CEP170, PCDHGA7, FBXW7, SUPT16H, DMBT1, SLC4A2, CNOT1, DOCK3, PTPN13, KIF20B, CATSPERT, KAT6A, SACS, WDR72, MYH1, DNAH2, TRRAP, RIPOR3, HRNR, PRAMEF4, NPHP4, NELL1, NOS1, PKDREJ, SRRM2, FREM2, FAM13C, CDC42BPA, ARID2, SCN5A, TRPM6, NUP153, SYBU, KIF16B, CEP290, SCN2A, PCDH10, ANKHD1, NIPBL, COL1A2, CWH43, HECW2, MAML3, TIAM2, COL4A1, ZNF292, KALRN, ITPR2, MED23, TNRC18, LINGO2, NID1, OTOG, CRNKL1, KIAA1549L, ARHGEF11, TP53BP1, KCNH6, HS6ST1, DICER1, TCHH, DMXL2, ANKRD11, RERE, LETM1, TRPC7, LAMB2, KCNQ3, VPS13B, PLXNA1, CBLB, COL6A5, PDE10A, AUTS2, SMG6, SUPT5H, WDFY3, KASH5, TASOR2, GRIN2A, ZNF462, KIF1A, CNTNAP1, ARHGAP31, HTT, PLCB1, ABCC6, PXDNL, TASOR, NIN, KIF21B, PPFIA2, ABCA4, FANCD2, ASXL2, MYBPC2, NBEAL2, CNTN3, CPS1, FRMD4A, NOTCH4, LRRK2, MYH11, PCDHB7, NRXN1, DSPP, CARD6, ARHGAP21, PTPRD, TET2, SEC24B, FRAS1, LCOR, VWA8, TMPRSS15, ZNF729, LTBP1, KCNA1, PCDHB8, ATM, TPR, IARS1, AFF3, KNTC1, NID2, RREB1, PCDHA9, LTBP2, CNTRL, IGSF10, UBR4, SMCHD1, MIA3, NPAS4, TRPM2, PLXNA2, ZHX2, ZNF334, COL1A1, TMEM131, DYRK1A, ABCC5, NACAD, MAP1B, SORBS1, FAM135B, ZNF527, DSCAM, ACTN2, PTPN22, CILP, BLM, STXBP5, EP400, ERBB2, LILRA1, RASGRF1, SLC4A5, BRPF3, MYO7A, NOS2, VWDE, DUOX2, KCND2, CADPS, ZFHX4, EPRS1, TRPM8, ITPR3, PCDHGB1, HIVEP2, FCGBP, PCDHB2, ANAPC1, CACNA1D, PRDM1, BSN, DNAH1, TCF4, MASP1, GRIN3A, ABCA9, SCN9A, UBE4B, RELN, SPEN, ENAM, POTEE, DSP, MUC5B, PREX2, RIMBP2, NPR2, RIF1, PCARE, PLA2R1, TGS1, DIP2C, CARMIL3, MYCBP2, KCNH7, COL18A1, MUC6, ARFGEF1, HEATR1, SORCS1, LMTK2, PCDHA10, EXOC4, ZP4, OLFML2B, ATAD2, EPHB1, TRAK1, ADAMTS19, PLEKHG2, PCF11, PSD2, KIF2B, MYH2, LRP2, SLC12A5, LRRIQ1, RYR1, LIAT1, PCDHA4, KCNH1, IGFN1, AMPD1, MYO5C, CELSR3, DLG1, PTPRT, C7, ITGA10, ARHGEF1, NUP155, SLC4A4, MAP4K4, EML6, DYSF, ZNF469, SVIL, MYH9, GCC2, BCAS1, ZNF208, CFAP251, PCDHGA1, GATA3, PREX1, ERBIN, USF3, RUNX1, NLRP3, ITSN1, ENPP2, MYO3A, PTPN23, PHLDB2, DEPDC5, ANKRD17, STAB1, TBC1D4, COBLL1, ZFPM2, ADAMTSL1, SCN1A, GYS1, SCN10A, SDK1, CEP350, INTS1, NCKAP5, DCAF1, FNDC1, VPS13A, DDX11, MYH4, SLC9A2, POTEF, CROCC, ITGA8, JAK3, CELSR1, IKBKE, CNTN4, MUC20, DENND4B, CREBBP, CPLANE1, COL16A1, SIPA1L2, PRX, OBSCN, ATG2B, TNN, SRCAP, ANK1, CSPG4, HELZ, TRIO, PCDHA1, CEP192, OR2G3, CEP95, LAMA1, AHCTF1, CECR2, DGKD, TOPBP1, PLD1, NUMA1, MAS1L, DNAH11, DNAH10, CDK12, PCDHGA2, TANC2, PCDHGA11, ATXN2L, RBM12, CDH23, TMC7, SAMD9, PMS2, C3, CCDC150, AHNAK, PCDHB11, ZNF536, TMEM131L, PCDHA8, TARS1, FAM194C, TRPM3, LAMA3, SPATA31G1, LPA, MUC2, PCDH15, DHX15, AP1B1, PIKFYVE, SPHKAP, LRBA, COL4A2, MAGI2, BLTP1, SNCAIP, SYNPO2, PDE4DIP, ABCC12, DOCK2, FAT2, FOLH1, NEK9, RALGAPA2, OTUD7B, PTPRF, TAS2R43, TECTA, CNTNAP5, RPTN, HECTD1, ITGA4, PIEZO1, CDC42BPB, ANKRD27, ATG2A, TLR4, TTC3, FLNC, ITIH2, PRPF8, PARP4, LRCH1, ADCY8, WDR33, POLR2A, GRM3, SPTBN2, PLCE1, TTC28, ZNF318, PPP1R3A, CALD1, RALGAPB, PRKCB, SVEP1, COL22A1, KIAA0825, AKAP13, URGCP, ADAMTS17, NPC1, UNC13C, GLI2, LRP4, TANC1, JMJD1C, KIFC1, FLG, SLC26A9, ARAP3, GRIK1, PPL, CHD9, APC, RNF123, STARD9, CACNA1A, NWD1, ZMYM4, IFT172, TULP4, ZNF229, CPAMD8, HIPK2, RFC1, PAPPA, NAV1, DNMT1, PIK3R1, SPTB, PTPRB, PER2, UBR2, SUPT6H, ZNF217, ST18, FAT4, OTOA, TBX3, PTPRZ1, MAP3K1, KAT6B, USP54, HERC2, FBXO21, TBP, BAAT, DOCK4, ITPR1, KANK2, ADAMTS5, DOCK1, PIWIL1, ASH1L, CAD, DNHD1, PLEKHH2, ADAM29, PCNT, CYP2A13, ARHGEF15, PHLDB1, RET, TOGARAM1, HIVEP1, FOCAD, DZIP3, RNF213, CFH, FILIP1, GPR141, L3MBTL3, TTN, SCN3A, FKBP8, ROCK1, LAMB1, CASR, DPP10, ALMS1, FAM171A1, TET1, CFAP65, CNOT12, KCNQ2, ZNFX1, TNS3, ADAMTS9, KCNA5, NRXN3, ANKRD30B, KIF27, MAP3K5, DIP2A, CACNA1G, MYOM3, LRRC41, ROBO2, AGTPBP1, ATP10A, MUSK, PCDHA7, APOBR, ATP2B4, CP, SHANK2, AHNAK2, PHF3, MDN1, SCAF8, PRDM2, GRIK2, CD163L1, ATR, ZFP64, PEAK1, PLCL2, CASZ1, USP25, ADNP2, ATN1, MYH7B, FHOD3, HIVEP3, NUP214, MYO18B, XRN1, LRRK1, EXPH5, ADD2, BPTF, ECPAS, USPL1, XPO1, UTP20, THADA, NUP188, NBPF10, VCL, OTUD7A, ABCC4, DIDO1, DIP2B, OR2T2, BRWD1, ATP2B1, FLII, POLR1A, ZNF592, PER3, STAG1, MYT1L, DNAH6, SIGLEC1, VANGL2, ATP1A4, PKD1, DCHS1, PPP1R9A, CHI3L1, DOT1L, AMBRA1, PCDHGA3, SHOC1, JCAD, MORC1, BMPR2, LRRC7, NEB, NES, CENPE, RGPD3, VCPIP1, CDH9, NCOA6, H3C2, PTPRM, ARID1B, DNAH5, MKI67, AGBL1, ASXL1, CMYA5, DOCK7, CUL7, ABCB4, NRXN2, EPPK1, RYR3, WDFY4, MAN2A1, KIF13B, LARP4B, EYS, GPC5, EPHA5, MDC1, MAP1A, RBBP6, SLC13A3, OTOF, SEMA5A, SRBD1, WDR87, ABR, RIMS2, BRD10, BBS9, FSHR, CACNA1H, PRPF6, ASTN1, MYO16, GPR179, HERC1, PTPRU, IREB2, ERN2, CTTNBP2, HMCN1, UNC79, SAXO6, RARB, RFX4, LAMA4, RLF, MYH7, CHD2, DCAF6, PMFBP1, CDK5RAP2, SPECC1L, NFE2L1, NUP160, KDM4C, ATAD5, SDK2, COL12A1, NRCAM, DOCK8, TNIK, NLRP9, LNX1, CACNA1C, OR4D10, RAD54B, COL5A3, URB2, CSMD3, TGM1, KIF14, KCNN3, BACH2, PTPRQ, YEATS2, QRICH2, ASAP1, ZFR, UPF2, ARHGAP5, PDCD11, ERBB4, SI, FLG2, ZNF544, ROBO4, NFAT5, SSH1, SCAPER, AGAP1, CDH12, FGFR1, PCDHAC1, CLEC16A, COL19A1, NYNRIN, CHD4, PLCG1, FCRL5, ANKRD36, PALB2, KIF5C, KIAA1755, DISP1, SON, CRAMP1, PATJ, USP24, NBEA, CBFB, KCNA4, CNTN6, EML5, ADCY9, ACACA, CSMD2, TMEM132D, NBEAL1, PCNX2, DENND5A, MYO9A, MACF1, USP8, MUC4, PTCH1, TNRC6A, CLSTN2, KIAA0232, ANKRD12, NCOA3, RPTOR, RB1CC1, LDB2, RALGAPA1, UNC80, MYH13, KRT1, FBN1, SCN4A, CUL9, PCLO, TRIM46, ST6GALNAC1, COL7A1, TSC2, PKHD1, DENND5B, APOB, TARS2, ABAT, HECTD4, TSHZ1, CRYBG3, NLRP13, PLCB4, PCDHGA4, TRIM42, PRUNE2, NOL6, TNRC6C, MUC16, ATP8B2, TRIP11, ARHGEF12, LAMB4, PXDN, C2CD3, TNR, SCN7A, SIDT2, BOD1L1, ARID1A, ADAMTS12, FHAD1, PPRC1, MADD, MYH15, NUP210L, GLI3, LHCGR, RICTOR, PROSER1, ANKRD26, DNAH17, TSC22D1, TEK, GRID1, CNTNAP3B, BDP1, MIA2, PARD3, PEG3, PIK3C2B, EIF2AK4, DSCAML1, RNF17, MTUS2, PIWIL3, HDLBP, USH2A, TRIOBP, PLEKHA6, CNTN1, SYMPK, SFMBT2, ATP2B2, DOP1B, ADAMTS16, KIF6, RAPGEF6, BRCA2, CIT, ZNF648, NOTCH2, MICAL3, ATP11A, CUBN, PI4KA, NLRC5, ABCB11, RUNX1T1, ZNF568, MSH6, XIRP2, HSPG2, SEC24A, MGA, FRY, ZZEF1, MCM3AP, SETDB1, CDC27, GPRIN2, WASHC4, COL17A1, OAS2, CCDC144A, POM121, CHD5, ARPP21, FMO1, EVPL, DNMBP, ADAMTS7, USP34, EPHB2, ZNF578, NINL, FAT3, ERBB3, OTOGL, GRIN2B, ITGAX, CYP4A11, GREB1, PCNX1, PLD5, PCDHB1, MYLK, TNC, SRGAP1, GOLGA3, DST, HRC, EFCAB5, FGD5, LRPPRC, ACVR1B, SPATA31H1, TNXB, BLTP2, TG, SLIT2, MGAM, UBR3, LRTM3, CCDC40, DNAH7, TIAM1, CEP152, RTL1, MMRN1, WSCD2, MAML2, TEP1, COPA, PAPPA2, PDE3A, MYH8, WNK1, PCDH18, POLQ, CTNNA2, TUT7, COL14A1, CSPP1, SEMA6A, APAF1, PGAP1, INSR, LOXHD1, XPO6, TCF20, MAGI3, MEGF8, PDS5B, PRP4K, RANBP2, PKHD1L1, CLIP1, NAV3, VWA3A, CARD11, SALL1, UACA, PCDHB16, OR5L2, DYNC1H1, MAP2, ABCA3, CR1, BAZ2B, UTRN, UGT1A4, ATXN2, SHANK1, FAT1, ARHGEF5, LCT, ANK3, TAF1L, EPB41L3, INTS6, DNAH3, POLE, KCNMA1, GRIA1, ASPM, CDH20, ARHGAP35, CHD6, MYO10, MUC17, SAMD9L, MUC12, VWF, COG1, OBSL1, BLTP3B, CPSF1, CCDC136, FLNB, LYST, SZT2, LIG3, THSD7A, CHD8, SLFN14, FER1L6, EEA1, IQGAP3, NBAS, CFTR, ADNP, ALDH1L2, CDH26, PKP4, NCOA2, LRRD1, HLA-DRB1, CACNA1B, RTTN, FREM1, MAST1, ADAM21, DNAH14, ABCA1, SNRNP200, UBR5, WDR6, UNC13A, KCNB2, ZFC3H1, ODF2, NUP98, PIEZO2, GIMAP8, NALCN, AKAP9, QSER1, SIN3A, TSHZ2, MYOM2, DNAH9, BNC1, NAALADL2, HEG1, FBN3, IFT140, CDH1, NCOR1, UBE3B, STAT6, PLEC, ADCY7, SPTA1, BAZ2A, SPAG17, PCDHA11, BAZ1B, ANKAR, VIRMA, TRIP12, LRP1B, DNMT3A, CAMSAP1, ZFHX3, NFASC, IARS2, ANKRD31, TMEM132B, ABCC9, RP1L1, IQGAP2, KIF26B, ALPK2, CDH8, SLCO1C1, MARF1, COL6A6, MYO7B, HEATR5A, TP53, DYNC2H1, ATAD2B, WDR17, IFI16, TTLL5, FANCI, XIRP1, AKAP6, ACE, SCN11A, KIRREL1, WDR35, LRP1, PLCH1, CKAP5, FASN, SBF2, SELP, TRAPPC8, SPTBN4, SLC6A16, PCDHA13, PLXNB2, ZNF831, CCDC88C, ITGB2, ADAMTS3, COL27A1, SEC16A, PPFIBP2, NFATC4, ITGA11, HECW1, PRRC2C, DOCK10, GCN1, ZDBF2, OR5H1, EHMT1, NOTCH3, LAMA5, GOLGA6L2, ABCA12, MED13, GOLGB1, EPG5, GUCY2C, NLRC4, ATP13A4, PFKM, CACNA1S, ACACB, SLITRK3, MECOM, CELSR2, MEFV, ADAMTSL3, SMG1, ELMO1, ROBO1, ABCA8, PRKCE, CABIN1, PCDHB6, RGPD4, SYNE2, KIF13A, DLC1, PIK3CA, ABCA5, DNAJC13, PCDHB12, RB1, ABCA10, NEDD9, WWP2, DNAH8, LUZP1, TRANK1, VPS13D, CHD7, SMARCA2

Column: Table1.XLSX-CRC-Unnamed_0
Genes (1603): DNAJC13, ITPR3, POTED, ADAMTS12, EPB41L1, ANKS1B, CSDE1, SEMA6D, PABPC3, SPAG16, PLXND1, TNR, PCDHGA12, FLNC, KIF13B, MAP3K4, PTCH1, STAG3, ZNF208, PRDM10, ATP10A, SEMA4D, SLC44A5, TP53BP1, RBM19, PTPRF, KIF26B, TRPM2, ZNF536, PCDHB4, TGM5, TNC, ATP13A5, CLSTN2, AGAP1, ERC2, ANO4, MED13L, SCG2, GRIN2A, FZD3, RAPGEF2, TSKS, ADAMTS3, SUPT5H, MOV10L1, ACSBG2, MAPKBP1, ADCY8, ATG2B, LAMC3, KYNU, FILIP1, VPS13C, EPHA3, PLXNC1, ITGAE, ZFP28, PDS5B, ARHGAP31, PRKG1, ADAMTS20, LTBP1, PTPRN2, MTTP, SACS, MCM3AP, PRPF8, RICTOR, CNGB3, MMRN1, PCDHB16, WWP2, MGA, ZDBF2, MAG, ATP2B2, USP25, WDFY3, NCKAP1L, EP300, ZNF721, TM9SF1, PDGFRA, CAMTA1, CDH8, HRNR, FLG2, TNS1, ATP8A2, IFT80, DOCK5, ZNF425, PIK3R4, AMOTL1, SCN5A, FCRL3, FREM1, CDH26, DOCK10, IL18R1, ITIH5, SMG1, PPP1R3A, JCAD, WDR72, DPP10, EIF4G1, ADAMTS14, PCNX2, ALPK2, GEMIN5, ATP10D, ADAMTS9, SIDT1, MAGI2, SRCAP, CFAP251, MTUS2, PDE11A, MCTP2, PAPPA, MTHFD1L, CNTN4, DLC1, EXT1, NID1, CILP, OPCML, KCNQ5, PLD1, AHNAK2, PRKCG, CHD7, KALRN, PIK3CA, BLM, BRD10, KNTC1, AFDN, FARP1, PCDHB11, NELL2, NR3C2, ENAM, ABCC8, OGDHL, CPAMD8, HFM1, LRRC7, CD163, MAN2A1, PIK3CG, FBXW7, RALGAPA1, KIAA0586, RAD54B, HSPG2, SLC2A7, STON1-GTF2A1L, MED13, DDX27, EGFR, ACAN, JARID2, PDILT, VWA5A, SVEP1, USP31, SRGAP1, ANO3, LIFR, CEP192, SPTA1, CABIN1, CD163L1, FLRT2, LMO7, FREM2, SYNE2, FAT3, MYH1, ZNF354C, ADAM12, KCNU1, NFASC, CLSTN3, CACNA1E, CARMIL1, OSBPL6, ADCY1, CEP164, CLEC16A, SLC8A1, NLRP8, ZIM3, SLCO5A1, LAMC2, NIN, HCN1, TEK, IRS1, MACC1, MYH4, SARDH, ABCC4, KIF18A, AKAP13, ITGA10, TET2, CNNM1, DLGAP2, SLC13A1, BCL9L, MARK1, LAMA4, TMEM132D, MC2R, IFT140, BRSK1, HGF, CENPE, ADAMTS5, ABCA9, DNAH11, TPP2, SCUBE3, BTAF1, TRPC4, ROBO2, NCOA1, DNAH7, SASH1, FGD5, SPEN, APLP1, TLL2, UTP14C, AASS, CLIP1, SEC24D, CACHD1, GRIA1, UNC45B, XRN2, NUMA1, MYH14, CDH23, NLRP12, LPIN1, NF1, DROSHA, OTOF, PPL, SLITRK1, TRPM3, MYCBP2, NRP2, CACNA2D1, KNL1, PPP1R16B, TPTE, AKAP6, MBD5, NTRK3, GRIK2, ADAM21, KCNMA1, ZNF217, DLEC1, UBR1, MYO18B, ZNF107, PLA2R1, TECTA, NCKAP5, CFAP65, LAMB4, DYNC2H1, TAS1R2, EIF4G3, GRID1, TAF1L, FRY, CAMSAP1, PEG3, CNTNAP2, FANCM, PAM, HSPA1L, SLCO1B3, ODAD2, ZNF491, LAMA3, XIRP1, RELN, FBXO10, FRMPD1, CEP250, FAM111B, RAD50, IFT172, CDH19, COL22A1, MYT1L, THBS2, DNM2, TCHH, GREB1, EFHB, ADAMTSL1, ARHGEF12, GRM7, DGKI, ARHGAP20, MME, CDC27, CATSPERB, ECE2, ABCA4, TCF20, CDH9, LRP12, PLEKHH2, THAP9, BNC2, CCDC80, PCDH15, PTPRS, GIGYF2, BOC, MYH8, BAZ2A, ZNF521, PCDHB10, A2ML1, FAM135B, UBR2, SLFN13, DSG1, DHX30, NSD1, ACSBG1, AUTS2, TSHZ2, GTF3C1, GRIN2B, HERC2, LRP6, CD101, HEATR5B, TMEM131L, EPHB1, GP5, SLC26A7, RGS22, A2M, MYOM1, FAM13A, MAP2, TRPC7, ZNF385D, LRRC4C, FCGBP, GABBR1, GCNT2, MDGA1, ABCC12, CREBBP, NPC1, LRP1B, APC, NOS1, ZFYVE9, ZBED4, PIK3C2G, TBC1D22A, ADAMTS18, SFMBT2, ZMYND8, DHX37, EXTL3, SOHLH2, XRN1, CACNA1S, FNDC1, TUSC3, USF3, IGSF9, EPB41L4A, ANKRD12, RNF17, PIWIL2, CDH12, ENPEP, EP400, DSEL, NRXN1, GRM6, GALNT17, PRICKLE1, GALNT14, POSTN, RIMS1, SLC32A1, DENND1A, HRG, CELSR1, CACNA1C, ADCY2, DIP2A, SPRED2, SPHKAP, TNXB, STAB2, ARHGAP21, SYNJ1, ZNF264, USP48, MORC1, ABCA10, CNTN1, PCLO, PCDH10, ABCD2, ZFHX3, PCDHGA2, VIRMA, ZNF875, PCDHB12, ALK, FYB2, JAKMIP2, HEPHL1, MYO5C, YLPM1, KIF14, LRRIQ1, DOCK1, PCDHB15, ABCB4, DSP, HIP1, NLRP2, PCARE, PMS2, RNF150, MYLK, ZNF611, ZNF607, SLFN11, VCAM1, SETBP1, GRIK1, DPP8, SEMA5A, DST, SGCZ, BMPR1B, DIS3L, SP140, MUC4, ASH1L, ABCC1, PAK5, FRMD4A, ANKRD50, SLIT1, SLC24A3, GUCY1A2, SERPINB4, ACTBL2, ZEB2, DYSF, CLTCL1, ATP4A, ACOT12, HMCN1, ELAPOR2, ADAM2, ANPEP, GABRG2, PPP1R9A, CYP11B1, MEGF10, UBR4, RANBP2, SLC25A31, EDNRB, PSME4, CELSR2, IQGAP2, LAMA2, PLEKHG1, SMCHD1, ZNF43, KTN1, PTPN21, UNC13B, LRFN5, PTGFRN, SLX4, MACF1, HLTF, NLRP14, MACROD2, TJP1, COL7A1, DSG4, PTH2R, TRANK1, KCNA3, ZEB1, ZC3H13, ZNF804A, SCUBE2, IL16, NLRP11, NLRC4, GRIK3, APBA1, OR5F1, SLC4A5, CEP350, NUP98, FLG, SLC6A5, C6, RP1L1, SCN11A, MARCO, ASAP1, CFTR, BRCA2, PKHD1, DOCK7, UNC13C, ABCA3, CCNT2, UTP20, ZNF569, IGSF9B, MYO3A, NBEAL2, CTNNA3, TRERF1, FCHSD2, PDE4DIP, FSTL5, CLCN1, ARHGAP12, UPF2, PCDHB2, CPLANE1, ZNF91, TANC2, ZNF648, PHF21A, SALL2, NEDD4, SCN3A, ALPK3, KIF16B, AP4E1, PCNT, KCNA10, CNOT12, EPHA1, COL1A1, ERN2, MATN2, TRAPPC10, MAP3K13, KCNA4, COL5A1, INHBA, BLTP2, USP32, MYH11, SLC12A5, ERBB3, APPL1, KIAA0319, FGA, ZNF429, ZNF827, COL3A1, RNF43, CRMP1, EPHA5, TEX14, CSMD3, GPR158, ZNF484, HELQ, ACACA, BCLAF1, RGL1, SLC4A4, KIAA1549, GRIP1, ANK1, PCDHAC1, ATP8B1, POU4F2, DNAH10, VWF, SYCP2, PLCL1, GAPVD1, PCDHGC4, SKIC3, EFCAB6, ABCC6, ARFGEF1, HIVEP1, COL4A4, ABCA13, SMARCA2, AKAP9, HERC6, WSCD2, FNDC3B, DGKH, ITIH1, PAX3, LINGO2, ASXL1, KIF21A, SORBS1, TSHZ3, SHANK1, ZC3H12C, OR6N1, TFAP2D, DMGDH, SLITRK5, GAD1, ABCA8, RXFP2, HECW2, E2F7, CNTNAP4, TMTC1, PLK1, FHOD3, GBF1, KCNQ3, MANBA, SLITRK3, HTR1A, USP7, PREX1, LMTK2, ATP2B4, NOTCH3, ZNFX1, ADAMTSL3, ZNF599, DOCK3, LILRB1, CEP290, ITGA7, ANKFY1, DSCAM, RIMS2, ELOA2, ZNF585A, SIGLEC8, CGNL1, CPAP, XIRP2, LGR4, DISP1, CSMD2, ATP9A, SLC4A7, HPSE2, TLE4, DHX38, KRT75, PCDH17, DAPK1, LY75, ZNF28, LUZP2, HNRNPUL1, CD22, NBEA, DDX60, EPB41L3, TGFBR1, ZNF616, INO80, POLR3B, KEL, KCNH5, OR10S1, NUP210L, SLC12A9, DNAH1, NLRC5, UBE3A, LAMC1, ALS2, CCDC39, FMN2, VAV1, SLC27A6, PCDHGA1, ZNF236, REV1, LOXL2, ZNF583, TRAK1, NLRP9, DGKB, MYH3, RSPH4A, CHD4, ERCC6, HACE1, INSR, ANKRD17, MDGA2, IFT122, PLXNA4, GRIA2, LPA, TFAP2B, DENND3, TLL1, ADRA1A, COL2A1, DCLK1, SLC12A1, PLCB1, UACA, PPFIA1, NT5C1B, TRIOBP, TG, DNMBP, RLF, PHF20L1, PCDHB13, AHNAK, WSCD1, PDZD2, ACTN2, HIVEP2, CRIM1, CNTNAP5, ARAP2, ZNF326, ZNF292, WDR11, CTNNA1, URB2, MTUS1, POLR3A, CMYA5, SYNJ2, PROKR1, MSH6, ITK, ACACB, ABCB5, TIAM2, GALNT5, FAT2, RIF1, VPS13D, QKI, IPO8, REV3L, XPR1, NR3C1, ANKFN1, PPFIA2, ERBB2, KATNIP, CACNA2D3, LATS1, DOCK8, TRPC6, ARID2, WNK1, HDLBP, GRM8, TPR, OCA2, CNTN3, MADD, C3, SIPA1L1, NPAS4, NLRP4, TLR4, USP44, NCAPG, ADCY9, CTTNBP2, ITSN1, ITGAM, ARID1B, TUT4, FBXO40, AURKC, ITGA5, TSPOAP1, ATP13A4, SIM1, DENND2B, KCND2, CR2, ZNF454, PTPRU, ROR1, PIWIL3, CRNKL1, MYOCD, MUC16, PYHIN1, UBN1, PLCE1, TEX15, SALL1, PARD3, EXOC6, LEPR, MED12L, RPS6KA2, NOP14, ZNF423, CACNA1A, FRAS1, TRIP12, GPR156, NEB, OBSCN, SETX, ELAPOR1, PUS7, CDH20, FBN1, TRPV5, ERBB4, SEMA3E, SCN1A, PCDHB1, VPS13B, ARPP21, MCTP1, UBE4B, PDGFRB, MAP2K4, KCNB2, MGAM, MTOR, CENPF, PTPRC, PTPRD, PTPRZ1, PDHA2, TGM2, ITGAD, MUC5B, EVC2, RYR3, PDE1C, ABCA5, TOGARAM1, TGFBR3, UGGT1, CADM3, DIDO1, FBLN1, LILRB5, SDK1, HECTD1, ILDR1, SOS2, ZNF267, NOTCH2, BSN, PKHD1L1, MMP9, MYH7, MYH10, LRFN2, LRRK2, EPHB2, TDRD1, ANKRD26, SORL1, RORB, CORO2B, DNHD1, BLTP1, DNAH9, ATAD5, ARHGAP28, BCL9, SNX13, PRKAA2, OLFML2B, KSR2, CDH10, MYO16, SHPRH, ABTB3, PIK3C2B, ZNF829, ZNF836, PTPRK, MYOM2, TNRC6A, TNNI3K, CNTNAP1, TNIK, MAP1B, TNKS2, COL14A1, PSMD1, BAZ1B, TASP1, ARAP3, ATAD2, CACNG3, MED23, SAP130, ZNF528, SPG11, ABCA1, PLCB4, MYO5A, MRC2, DNMT3B, MYH9, ZNF808, DNAH3, PI4KA, RIPOR1, ANKHD1-EIF4EBP3, EIF3A, ROBO1, NALCN, ZFPM2, IGSF10, POLE, UTRN, KDM5A, ZNF592, OR6B3, CAND1, GCN1, LCT, C5, SYNPO2, SPAG17, NOTCH4, HYDIN, ZNF382, TRIM37, KLHL1, ASPM, ABCC11, SEZ6L2, SLCO4C1, ZFP64, CARD11, DOP1A, RP1, PCDHA1, ZZEF1, BIRC6, CASR, KIDINS220, USP34, VPS13A, ALMS1, NLRP7, SMARCA4, MYO9A, CNTN6, TTN, ZNF479, RPE65, EPHA7, TNN, COL6A6, KCNT2, NWD1, SYT16, PLA2G4C, GRIK4, RTN4, BLTP3A, SCN2A, ABCB11, PDCD11, ZNF283, PCDH18, IGF1R, ADAMTS2, LAMB1, ADAMTS1, RB1, AKAP11, CHL1, ST8SIA5, BRWD1, PAPPA2, KCNH1, ADAMTS19, JAKMIP1, CHST1, ATP1A4, TRPM7, NCOA3, MYO15A, ATP11A, MKI67, GLI3, TRPA1, TSHR, SAMD9, DZIP1, HECW1, SPTAN1, JHY, ATP1A2, HAS1, XDH, RASA1, PTCHD3, DOCK2, PCDHAC2, DPYD, MCC, NEK5, ATP12A, FBN2, CSMD1, CPS1, GUCY1A1, SLCO1B1, ANKDD1A, LARP4B, ZNF335, SEL1L2, UBR5, MON2, ERCC5, TULP4, TP63, PCDHB3, GOLGA4, TDRD6, GCC2, COBL, DGKD, TOX, DIP2B, PRKD1, ZNF790, NCAM1, ITIH2, OR2L13, SRRM2, FBN3, CHD6, NPHS1, JAK2, ZNF345, ITGAL, ACCS, CYP4B1, MUC17, JAG1, MEF2C, C10orf90, AFF3, MCM10, RHO, LRP1, KCNC2, MINAR1, KDR, ZNF184, PHKB, ARHGEF10, DAB1, EGR2, ARID1A, PTPRG, NSD2, FER1L6, LRIG3, ST18, PPP4R4, ARHGAP25, TRPM1, TUBA3C, PTK7, USH2A, COL12A1, SEC16A, CCDC141, CDH4, SPINK5, SETD2, UNC13A, RUNX1T1, ADCY10, ABCG2, SUPT6H, DCAF4L2, CDH17, SPTB, LAMB3, CASZ1, CLCA2, GABRA5, SMC4, EHD3, COL15A1, ZNF677, TLN2, MYH6, WDR36, TRPS1, CDH13, FBH1, ARHGAP9, SIX4, CAPRIN2, STXBP5L, STK31, SENP7, VIT, GRID2, CNBD1, ABI3BP, MYO1B, MAGI1, ANKRD44, SRRM1, AKAP12, PCOLCE2, WDR17, DENND4A, PCDHA8, CDK5RAP2, VAV3, KCNA1, ZC3HC1, SEMA3D, ADAM7, FILIP1L, MYH15, KIF5B, ATP8A1, LRRK1, GLRB, LRRC8D, SLC6A11, SCN10A, MYO10, ZNF483, PLCG2, LRRN3, CAD, COL11A1, NUP205, PRDM9, FMO3, ADAM29, GRM5, LRP4, KIF5A, GABBR2, ABCC9, ESPL1, ALPK1, SIGLEC10, CHD5, CDH11, SYT14, KCND3, NMUR2, SPTBN1, BDP1, ASTN2, DCC, LRBA, COL1A2, KIF2B, OR51V1, SVIL, RYR2, CARMIL3, ASTN1, ADAMTS16, DRC11, CYFIP2, MAP1A, SEMA5B, SULF1, LRP2, GLIS3, PXDNL, ARAP1, FN1, DNAH2, DHX57, ANK3, CHST15, DNAAF9, KIF13A, CECR2, CHD2, CHSY1, ATR, IDE, RBM44, KIF5C, KIF4B, ARID4A, TRIP11, SPTBN2, IBTK, TET1, LAMA1, ATF7IP, KIT, ZNF462, PKDREJ, SLC8A3, PGK2, ECPAS, PCDHB8, ASXL3, CHD1, CNTN5, BANK1, RIMBP2, FRMPD2, GRIA4, WDR7, ARHGEF11, CD180, ZNF471, PRSS35, CCDC88A, MYH13, DNAI7, NCAM2, HELZ, FBXL7, PCDHGB7, TRPM8, SLIT3, SECISBP2L, TCERG1, SCN4A, SEZ6L, RPTOR, GLRA3, CUL9, CDH18, ABCC2, BPTF, GPLD1, PHACTR3, DCHS2, PNLDC1, ANO5, DHX29, CFH, GPHN, PTPN13, LTN1, RBM12B, SORCS3, GABRB3, HEATR1, SYNE1, SLC4A3, TRIO, SNRNP200, NRG1, TF, SPEF2, PLCH1, JAK3, COL21A1, CADPS, TRPV6, XKR6, POLR1A, HERC5, SLC12A2, TBC1D4, CDH16, PCDH12, CEP152, PCNX1, NEK1, NAV2, ABCB1, GK2, ATP1A3, MBTPS1, ZNF831, FYCO1, RASGRF2, GJA1, LRGUK, CHD9, PRG4, TRPC3, CD109, PHIP, MCF2L2, PCDHA13, DIS3, ISL1, TMPRSS15, SEMA3A, MASP1, CTNND2, ZNF98, DMXL2, CRB1, KIAA0232, CNGB1, LCA5, NIPBL, ANKRD30A, DYNC1H1, DMBT1, PCF11, PZP, GPR179, NINL, VCAN, PCCA, DHTKD1, PHLDB1, C2CD3, HERC1, CUX1, WDR64, SLCO6A1, ATRNL1, DYNC1I1, CDC42BPA, CACNA1D, CARD6, CALD1, SYT6, LRRIQ3, ROS1, F5, ZNF540, IQGAP3, SMARCAD1, ADAM30, YTHDC1, DSCAML1, GYS2, SLC6A15, KIAA1217, PKD1L1, DUOX1, SPATA31H1, CHD3, GJA10, EMSY, ZNF470, PTPRM, PDE10A, ATP8B4, FAM194C, IMPG2, ADCY5, ADNP, CNOT1, ATP2B1, GFRA1, NLRP1, APAF1, DNMT1, CUBN, RFC1, GIMAP8, PCDHB7, LYST, IGF2R, ZNF804B, TACC2, SGSM1, MYPN, SYCP1, ATM, USP17L2, MYOF, AHCTF1, COL9A1, ITPR2, TAX1BP1, SCN9A, PIKFYVE, FLT1, HCN4, PRDM2, MEGF8, COL5A2, FASTKD1, UBE3C, PCDHB5, KPRP, ATRN, ZNF638, ZP2, PCDH20, PDE8B, SRRT, PCDH9, ZNF407, ZFP3, PHF3, CEMIP2, FSIP2, RAPGEF4, RASGRF1, AGL, UGGT2, KIAA0753, CTNNA2, RPGRIP1, CHAT, NRAP, PTPRT, KRT84, DCHS1, FAT4, ZNF318, WDR91, SDK2, HTT, PCM1, MDN1, THBS1, ROCK1, EML5, KDM3B, TP53, FAM171B, SMARCA5, ZNF667, PTEN, DIP2C, MYH2, ABCA12, ZNF266, PDZRN4, PREX2, RAI14, TPO, NOC3L, COL27A1, COL5A3, SORCS1, ANKRD11, SIN3A, ARHGEF26, NLRP5, EML1, SI, SAMD9L, FAM184A, NAV3, MYO6, ANK2, CHRM2, NRXN3, DNAH5, NLRP3, ZNF665, CDON, SIPA1L2, PTPRO, PCDHA4, TOPORS, NOX3, CACNA1B, GRIN3A, KIF20B, TRPM6, HDAC9, TRRAP, NBAS, MYBPC1, MAST4, RYR1, CEP170, CAND2, AOX1, ZNF180, FAM120B, TOP2B, KCNH8, ITGA8, GOLGB1, PCDHB6, ADD2, COL6A3, POLQ, TRIM42, BNC1, SMARCAL1, ZNF678, SMAD2, PCDHA6, LARGE1, PSD2, MAP3K1, RNF213, HDC, UNC5C, CNTN2, TIAM1, CIT, APOB, NEBL, PRKCB, GRM1, PCDHA9, RAG1, TAP1, STAG1, MIA3, KCNH7, DMXL1, ROBO4, FLNB, SV2B, CR1, USP29, HRC, PARP14, FRYL, ITPR1, SLC16A7, FGD6, HIVEP3, DNER, PARP4, AMPH, SCN8A, PCDHA2, PDZRN3, NVL, CADM1, CORIN, EXPH5, SBNO1, ULK4, EYS, FAT1, COL11A2, NPR2, PRUNE2, UNC5D, ELMO1, GARIN3, ZBP1, SON, IQGAP1, PCDHB14, ADAMTS17, DNAH8, SLIT2, TGFB2, PXDN, TCF12, RGS3, TCF7L2, NLRP13, ZFHX4, KIF1B, MPDZ, DCT, BCHE, ZNF432, COL4A1, ZBTB41, E2F8, NCOR1, CACNA1G
